Gene lists read by software from the paper's tables and supplementary files (Rummagene). Names were converted to human gene symbols, whatever the organism studied; row order is not kept.

Genes (2259): AAAS, AARS1, AASDHPPT, AATF, ABCB7, ABCC6, ABCC8, ABCD3, ABCE1, ABCF1, ABCF2, ABCF3, ABHD14B, ABI1, ACACA, ACAD9, ACADSB, ACADVL, ACAT1, ACIN1, ACLY, ACO2, ACOT7, ACOT9, ACSF3, ACSL3, ACSL4, ACTB, ACTBL2, ACTL6A, ACTN1, ACTN4, ACTR10, ACTR1A, ACTR1B, ACTR2, ACTR3, ADAMTS2, ADAR, ADH5, ADK, ADNP, ADRM1, ADSS2, AFG3L2, AGK, AGL, AGPAT5, AGPS, AHCTF1, AHCY, AHNAK, AHNAK2, AHSA1, AIFM1, AIFM2, AIMP1, AIMP2, AIP, AK1, AK2, AK3, AK4, AKR1A1, AKR1B1, AKR7A2, ALCAM, ALDH18A1, ALDH1A3, ALDH7A1, ALDH9A1, ALDOA, ALDOC, ALG1, ALG3, ALOX12B, ALYREF, ANGEL2, ANKFY1, ANKHD1, ANKRD2, ANKRD28, ANLN, ANP32A, ANP32B, ANP32E, ANXA1, ANXA11, ANXA3, ANXA4, ANXA5, ANXA7, AP1B1, AP1G1, AP1G2, AP1M1, AP1M2, AP2A1, AP2A2, AP2B1, AP2M1, AP3B1, AP3D1, AP3M1, AP3S1, APEH, API5, APMAP, APOA1, APOA2, APP, APPL1, APRT, AQR, ARAF, ARAP3, ARCN1, ARF4, ARFGEF1, ARFGEF2, ARFIP2, ARG1, ARGLU1, ARHGAP1, ARHGDIA, ARHGEF1, ARHGEF16, ARHGEF2, ARHGEF5, ARL1, ARL3, ARL6IP5, ARMC6, ARPC1A, ARPC1B, ARPC2, ARPC3, ARPC4, ARPC5L, ASAH1, ASCC3, ASL, ASNS, ASS1, ATAD3A, ATAD3B, ATG3, ATG5, ATG7, ATG9A, ATIC, ATL3, ATM, ATP11A, ATP1A1, ATP1B1, ATP1B3, ATP2A2, ATP5F1A, ATP5F1B, ATP5F1C, ATP5PB, ATP5PD, ATP5PO, ATP6V1A, ATP6V1B2, ATP6V1D, ATP6V1E1, ATP6V1H, ATXN10, ATXN2L, AUP1, AURKB, AXL, AZGP1, BAG6, BAIAP2, BASP1, BAX, BAZ1B, BAZ2A, BBX, BCAM, BCAP31, BCAS2, BCCIP, BCLAF1, BDH1, BECN1, BID, BLMH, BLVRA, BLVRB, BMS1, BOP1, BPNT1, BRAT1, BRD4, BRD7, BRD9, BRI3BP, BRIX1, BSG, BTBD9, BTF3, BTF3L4, BUB3, BUD13, BYSL, BZW1, BZW2, C1QBP, C1orf35, C3, C8orf33, CA2, CAB39, CACHD1, CACYBP, CAD, CALB2, CALD1, CALML3, CALML5, CALR, CAMK2G, CAND1, CANX, CAP1, CAPG, CAPN1, CAPN2, CAPNS1, CAPRIN1, CAPZA1, CAPZA2, CAPZB, CARHSP1, CARMIL1, CARS1, CASP14, CAST, CAT, CAV1, CAV2, CAVIN1, CBFB, CBR1, CBR3, CBX3, CBX5, CCAR1, CCAR2, CCDC12, CCDC124, CCDC13, CCDC47, CCDC50, CCDC51, CCDC59, CCDC6, CCDC9B, CCN1, CCNT1, CCT2, CCT3, CCT4, CCT5, CCT6A, CCT7, CCT8, CD151, CD2BP2, CD44, CD63, CD82, CD9, CDC23, CDC37, CDC40, CDC42, CDC5L, CDC73, CDCA8, CDH1, CDH3, CDIPT, CDK1, CDK5, CDK6, CDK9, CDS2, CDSN, CEBPZ, CEP55, CEPT1, CERS2, CFAP20, CFAP44, CFL1, CGAS, CGN, CHCHD3, CHD1, CHD2, CHD4, CHID1, CHLSN, CHMP1A, CHMP2B, CHMP3, CHMP4B, CHORDC1, CHP1, CHTF18, CHTOP, CHUK, CIAO1, CIAPIN1, CIP2A, CIT, CKAP4, CKAP5, CKB, CLIC1, CLIC4, CLINT1, CLIP1, CLN6, CLNS1A, CLPB, CLPP, CLPTM1, CLPTM1L, CLPX, CLTB, CLTC, CLUH, CMAS, CMBL, CMPK1, CMSS1, CMTM6, CNDP2, CNN2, CNOT1, CNOT2, CNOT7, CNP, COASY, COG1, COPA, COPB1, COPB2, COPE, COPG1, COPG2, COPS2, COPS3, COPS4, COPS5, COPS7A, CORO1B, CORO1C, CPA4, CPNE1, CPNE3, CPPED1, CPS1, CPSF1, CPSF2, CPSF3, CPSF6, CPSF7, CRK, CRKL, CRNKL1, CRYZ, CS, CSDE1, CSE1L, CSK, CSNK1A1, CSNK1G1, CSNK2A2, CSNK2B, CSRP1, CSTA, CSTF1, CSTF2, CTBP2, CTNNA1, CTNNA2, CTNNB1, CTNND1, CTPS1, CTSA, CTSB, CTSD, CTTN, CUL1, CUL3, CUL4A, CUL4B, CUL5, CWC15, CWC22, CWF19L2, CXXC1, CYB5B, CYB5R3, CYC1, CYCS, CYFIP1, CYFIP2, CYRIB, DAB2IP, DAG1, DAP3, DARS1, DARS2, DAZAP1, DBNL, DCAF13, DCAF7, DCAKD, DCD, DCPH1, DCPS, DCTN1, DCTN2, DCTN4, DCTPP1, DCUN1D5, DCXR, DDB1, DDOST, DDRGK1, DDX1, DDX10, DDX17, DDX18, DDX19A, DDX19B, DDX20, DDX21, DDX23, DDX24, DDX27, DDX39A, DDX39B, DDX41, DDX42, DDX46, DDX47, DDX5, DDX50, DDX52, DDX54, DDX55, DDX56, DDX6, DECR1, DEK, DENR, DERL1, DFFA, DHRS7B, DHX15, DHX16, DHX29, DHX30, DHX36, DHX38, DHX8, DHX9, DIAPH1, DIAPH3, DIMT1, DIS3, DISP2, DKC1, DLAT, DLD, DLG1, DLST, DNAAF5, DNAH8, DNAJA1, DNAJA2, DNAJA3, DNAJB1, DNAJB11, DNAJB12, DNAJC10, DNAJC11, DNAJC13, DNAJC2, DNAJC7, DNAJC8, DNAJC9, DNM1L, DNM2, DNMT1, DNPH1, DNTTIP2, DOCK5, DOCK7, DPM1, DPP3, DPY19L1, DPYSL2, DRAP1, DRG1, DRG2, DSC1, DSC3, DSG1, DSG2, DSG4, DSP, DSTN, DTD1, DTX2, DTYMK, DUT, DYM, DYNC1H1, DYNC1LI1, DYNC1LI2, DYNC2H1, DYRK1A, EARS2, EBNA1BP2, EBP, ECH1, ECHDC1, ECHS1, ECM1, ECPAS, EDC4, EDIL3, EEA1, EED, EEF1B2, EEF1D, EEF1G, EEF2, EFHD2, EFTUD2, EGFR, EHD1, EHD2, EHD4, EIF2A, EIF2AK2, EIF2B1, EIF2B4, EIF2S1, EIF2S2, EIF3A, EIF3B, EIF3D, EIF3E, EIF3F, EIF3G, EIF3H, EIF3I, EIF3J, EIF3K, EIF3L, EIF3M, EIF4A1, EIF4A2, EIF4A3, EIF4B, EIF4E, EIF4E2, EIF4G1, EIF4G2, EIF4H, EIF5, EIF5B, EIF6, ELAC2, ELAVL1, ELOVL1, ELOVL5, ELP1, ELP3, EMC1, EMD, ENAH, ENO1, ENTR1, EPB41L1, EPB41L2, EPCAM, EPHA2, EPPK1, EPRS1, EPS15L1, EPS8L2, ERAL1, ERBIN, ERC1, ERCC3, ERCC6L, ERGIC1, ERGIC3, ERLIN1, ERLIN2, ERMP1, ERO1A, ERP29, ERP44, ESD, ESYT1, ESYT2, ETF1, ETFA, ETFB, EVPL, EWSR1, EXOC2, EXOC3, EXOC4, EXOC5, EXOC6, EXOSC10, EXOSC4, EXOSC9, EZR, F3, FABP5, FAF1, FAF2, FAH, FAM111B, FAM120A, FAM120C, FAM184A, FAM184B, FAM3C, FAM76B, FANCI, FARSA, FARSB, FASN, FASTKD2, FASTKD4, FASTKD5, FAU, FAXDC2, FBL, FBLL1, FBXL18, FBXO7, FDPS, FDXR, FEN1, FERMT1, FGD6, FH, FIP1L1, FKBP10, FKBP3, FKBP4, FKBP8, FLII, FLNA, FLNB, FLOT1, FLOT2, FN3KRP, FOCAD, FOXK1, FRG1, FRMD6, FRYL, FSCN1, FTH1, FTO, FTSJ3, FUBP1, FUBP3, FUS, FXR1, FXR2, G3BP1, G3BP2, G6PD, GAK, GALE, GALNT3, GANAB, GAPDHS, GAPVD1, GAR1, GART, GAS2L2, GAS2L3, GBE1, GBF1, GCLC, GCLM, GCN1, GDI2, GDPD3, GEMIN4, GEMIN5, GET3, GET4, GFM1, GFPT1, GGCT, GGCX, GGH, GIGYF2, GIPC1, GIPC2, GLG1, GLMN, GLO1, GLOD4, GLRX3, GLS, GMDS, GMPS, GNA11, GNA13, GNAI3, GNAQ, GNAS, GNB1, GNB3, GNL1, GNL2, GNL3, GNPNAT1, GNS, GOLGA2, GOLGA3, GOLIM4, GOLM1, GOLPH3, GORASP2, GOT1, GOT2, GPATCH4, GPATCH8, GPD2, GPI, GPKOW, GPRC5A, GPS1, GRB2, GRPEL1, GSDMA, GSDMD, GSDME, GSK3A, GSN, GSPT1, GSPT2, GSR, GSS, GSTK1, GSTO1, GSTP1, GTF2F2, GTF2H4, GTF2I, GTF3C4, GTF3C5, GTPBP10, GTPBP4, H1-0, H1-10, H1-2, H1-5, H3-7, H4C1, HACD2, HACD3, HACL1, HACL2, HADHA, HADHB, HAL, HARS1, HAT1, HBA1, HBS1L, HCFC1, HDAC1, HDAC2, HDGF, HDHD5, HDLBP, HEATR1, HEATR3, HEATR5A, HELLS, HEXB, HGS, HIBADH, HIP1R, HK1, HK2, HM13, HMGB2, HMGB3, HMGCS1, HMGN1, HMGXB4, HMOX2, HNRNPA0, HNRNPA2B1, HNRNPA3, HNRNPAB, HNRNPD, HNRNPDL, HNRNPF, HNRNPH1, HNRNPH2, HNRNPH3, HNRNPK, HNRNPL, HNRNPM, HNRNPR, HNRNPU, HNRNPUL2, HP, HP1BP3, HPF1, HPRT1, HSD17B10, HSD17B12, HSD17B4, HSDL2, HSP90AA1, HSP90AB1, HSP90B1, HSPA14, HSPA2, HSPA4, HSPA5, HSPA8, HSPA9, HSPB1, HSPBP1, HSPD1, HSPH1, HTATSF1, HUWE1, HYOU1, IARS1, IARS2, ICAM1, IDE, IDH1, IDH2, IDH3A, IDH3B, IFI16, IFIT2, IGF2BP2, IGF2BP3, IK, IKBIP, IKBKG, IL1A, ILF2, ILF3, ILK, IMMT, IMP4, IMPA1, IMPDH2, INCENP, INF2, INO80B, INPP5K, INTS1, INTS11, INTS4, INTS5, IPO11, IPO4, IPO5, IPO7, IPO8, IPO9, IQGAP1, IQGAP3, IRAK1, IRF2BP2, IRF2BPL, ISOC1, ISY1, ISYNA1, ITCH, ITGA3, ITGA6, ITGB1, ITGB4, ITPA, ITPR3, IWS1, JMJD7, JUP, KALRN, KARS1, KATNAL2, KCNE2, KCTD10, KCTD12, KCTD18, KDM1A, KDM2A, KHDRBS1, KHSRP, KIF14, KIF17, KIF20A, KIF20B, KIF21B, KIF23, KIF2A, KIF4A, KIF5B, KIFBP, KIN, KLC1, KLHDC4, KLK7, KNOP1, KNTC1, KPLCE, KPNA1, KPNA2, KPNA3, KPNA4, KPNB1, KPRP, KRR1, KRT18, KRT6B, KTN1, KYAT3, L1CAM, LAD1, LAMB3, LAMP1, LAMP2, LANCL2, LAP3, LARP1, LARP4B, LARP7, LARS1, LAS1L, LASP1, LBR, LCLAT1, LCP1, LDHA, LDHB, LETM1, LGALS3, LGALS3BP, LGALS7, LGALS8, LGR4, LIG1, LIMA1, LIMCH1, LIMD1, LLGL1, LLPH, LMAN2, LMNA, LMNB1, LMNB2, LMOD2, LONP1, LPCAT1, LPCAT2, LPCAT3, LPP, LRBA, LRPPRC, LRRC15, LRRC40, LRRC47, LRRC59, LRRFIP1, LSG1, LSM12, LSR, LTA4H, LTF, LTN1, LUC7L, LUC7L2, LUC7L3, LYAR, LYN, LYPLA1, LYPLAL1, LYZ, LZTFL1, M6PR, MACF1, MACROD1, MACROH2A1, MAGEA4, MAGED2, MAGEE1, MAGT1, MAK16, MAP2K1, MAP2K2, MAP3K20, MAP4, MAP7D3, MAPK1, MAPK3, MAPRE1, MARCKS, MARK2, MAT2A, MAT2B, MATR3, MB21D2, MBOAT7, MCCC2, MCM2, MCM3, MCM4, MCM5, MCM6, MCM7, MCMBP, MCU, MDC1, MDH1, MDH2, MDN1, MEAK7, MECP2, MED1, MED19, MED23, MEMO1, METAP2, METTL13, MFAP1, MIA3, MICAL3, MID1, MINK1, MISP, MKI67, MLEC, MLKL, MMAB, MMS19, MOGS, MON2, MPDU1, MPHOSPH10, MPRIP, MRE11, MROH7, MRPL1, MRPL10, MRPL16, MRPL19, MRPL3, MRPL38, MRPL46, MRPL47, MRPL9, MRPS15, MRPS18B, MRPS2, MRPS22, MRPS23, MRPS26, MRPS27, MRPS31, MRPS34, MRPS35, MRPS5, MRPS7, MRPS9, MRTO4, MS4A10, MSANTD1, MSH2, MSH6, MSMO1, MSN, MT-ATP6, MT-CO2, MT-CO3, MTA1, MTA2, MTAP, MTCH2, MTDH, MTHFD1, MTHFD1L, MTOR, MTREX, MTX1, MUC5B, MVK, MVP, MYADM, MYBBP1A, MYG1, MYH11, MYH14, MYH9, MYL6, MYL6B, MYLK, MYO18A, MYO1B, MYO1C, MYO1D, MYO1E, MYO5A, MYO5B, MYO6, MYO9B, MYOF, NAA10, NAA15, NAA25, NACA, NAE1, NAGK, NAMPT, NANS, NAP1L1, NAP1L4, NAPA, NAPRT, NARS1, NARS2, NASP, NAT1, NAT10, NAXE, NCAPD2, NCAPD3, NCAPG, NCAPH, NCBP1, NCCRP1, NCEH1, NCKAP1, NCLN, NCOA5, NCSTN, NDC1, NDC80, NDRG1, NDUFA10, NDUFA9, NDUFAF4, NDUFB10, NDUFB5, NDUFB9, NDUFS1, NDUFS2, NDUFS3, NDUFS8, NDUFV1, NDUFV2, NEB, NEDD4, NEDD4L, NEDD8, NEK3, NELFA, NELFB, NELFCD, NELFE, NF1, NFKB2, NGDN, NHERF1, NHP2, NHSL3, NIBAN1, NIBAN2, NIFK, NIPSNAP1, NIPSNAP2, NIT2, NKRF, NLE1, NLN, NLRP2, NMD3, NMT1, NOC2L, NOC3L, NOL10, NOL11, NOL12, NOL6, NOL9, NOLC1, NONO, NOP16, NOP2, NOP56, NOP58, NOSIP, NPEPPS, NPM1, NQO1, NR3C1, NRDC, NSA2, NSDHL, NSF, NSFL1C, NSRP1, NSUN2, NSUN5, NT5DC1, NTMT1, NUB1, NUCB1, NUCLEOLIN, NUDC, NUDCD1, NUDT21, NUDT5, NUFIP2, NUMA1, NUP107, NUP133, NUP155, NUP160, NUP188, NUP205, NUP210, NUP214, NUP54, NUP58, NUP62, NUP85, NUP93, NUP98, NXF1, NXN, OAS3, OAT, OGA, OGDH, OGFR, OLA1, OPA1, ORC5, OSBP, OSBPL2, OSGEP, OSTF1, OTUB1, OXCT1, OXSR1, P4HB, PA2G4, PABPC4, PABPN1, PACC1, PACSIN2, PACSIN3, PAFAH1B1, PAFAH1B2, PAFAH1B3, PAICS, PAK1IP1, PAK2, PAK4, PANK4, PARK7, PARN, PARP1, PARP4, PAXBP1, PBDC1, PBK, PC, PCBP1, PCBP2, PCID2, PCK2, PCMT1, PCNA, PCNP, PCYT1A, PDAP1, PDCD10, PDCD11, PDCD6IP, PDE4DIP, PDHA1, PDHB, PDIA3, PDIA4, PDIA6, PDLIM1, PDLIM5, PDP1, PDS5A, PDS5B, PDXK, PEBP1, PEF1, PELO, PELP1, PERP, PES1, PEX11B, PEX16, PEX3, PFAS, PFKL, PFKM, PFKP, PFN1, PGAM1, PGAM5, PGD, PGK1, PGLS, PGM1, PGM2, PGM3, PGRMC1, PGRMC2, PHAX, PHB1, PHB2, PHF20L1, PHF6, PHGDH, PHKB, PHLDB2, PI4KA, PICALM, PIGK, PIGU, PIK3R4, PIP, PIP4K2C, PIP5K1A, PISD, PITPNB, PKM, PKN1, PKN2, PKP1, PKP2, PKP3, PLAA, PLBD1, PLEC, PLEK2, PLEKHA6, PLEKHG3, PLIN3, PLK1, PLOD3, PLPBP, PLRG1, PLS1, PLS3, PMM2, PMPCB, PNKP, PNN, PNO1, PNP, PNPLA6, PNPO, PNPT1, POF1B, POFUT1, POGK, POLD1, POLD2, POLD3, POLDIP2, POLDIP3, POLR1F, POLR2B, POLR2C, POLRMT, POR, PPA1, PPAN, PPARD, PPCS, PPIA, PPIB, PPIG, PPIL2, PPIL4, PPL, PPM1F, PPM1G, PPME1, PPP1CA, PPP1CB, PPP1CC, PPP1R10, PPP1R13L, PPP1R7, PPP2R1A, PPP2R2A, PPP2R3A, PPP2R5A, PPP4C, PPP4R1, PPP6C, PPP6R3, PPT1, PRC1, PRDX1, PRDX2, PRDX3, PRDX4, PRDX6, PREP, PRIM1, PRIM2, PRKAA1, PRKAG1, PRKCD, PRKCI, PRKCSH, PRKDC, PRKRA, PRMT1, PRMT3, PRMT5, PROCR, PRP4K, PRPF19, PRPF31, PRPF38B, PRPF4, PRPF40A, PRPF6, PRPF8, PRPS1, PRPS2, PRPSAP1, PRPSAP2, PRRC2C, PRSS3, PSAT1, PSD, PSIP1, PSMA1, PSMA2, PSMA3, PSMA4, PSMA5, PSMA6, PSMB1, PSMB2, PSMB3, PSMB4, PSMB5, PSMB6, PSMB7, PSMB8, PSMC1, PSMC2, PSMC3, PSMC4, PSMC5, PSMC6, PSMD1, PSMD10, PSMD11, PSMD12, PSMD13, PSMD14, PSMD2, PSMD3, PSMD4, PSMD5, PSMD6, PSMD7, PSMD8, PSMD9, PSME1, PSME2, PSME3, PSME3IP1, PSMG1, PSMG2, PSPC1, PTBP1, PTBP3, PTCD3, PTDSS1, PTGES3, PTGR1, PTPA, PTPMT1, PTPN1, PTPN11, PTPN12, PTPRF, PUF60, PUM1, PUM3, PURA, PURB, PUS1, PUS7, PWP2, PWWP2B, PXMP2, PYCR3, PYGB, PYGL, PYM1, QRICH1, QTRT2, RAB10, RAB13, RAB14, RAB1A, RAB1B, RAB21, RAB32, RAB34, RAB35, RAB3D, RAB3GAP1, RAB3GAP2, RAB43, RAB5A, RAB5B, RAB5C, RAB7A, RABL6, RACGAP1, RACK1, RAD23B, RAD50, RAE1, RALA, RALY, RAN, RANBP1, RANBP2, RANBP6, RANGAP1, RAP1GAP, RAPH1, RARS1, RASA1, RB1, RB1CC1, RBBP4, RBBP6, RBBP7, RBM12, RBM12B, RBM14, RBM17, RBM22, RBM25, RBM26, RBM28, RBM34, RBM39, RBM42, RBM47, RBM7, RBM8A, RBMX, RBMX2, RBMXL1, RCC1, RCC2, RCL1, RCN1, RDH11, RDX, RECQL, RELA, RER1, REXO4, RFC1, RFC2, RFC3, RFC4, RFC5, RHBDD2, RIC8A, RICTOR, RIF1, RINT1, RIOX2, RNASE4, RNF20, RNF213, RNH1, RNMT, RNPC3, RNPEP, RO60, RPA1, RPAP1, RPAP3, RPF1, RPF2, RPL10A, RPL11, RPL12, RPL13, RPL13A, RPL14, RPL15, RPL17, RPL18, RPL18A, RPL19, RPL21, RPL22, RPL23, RPL23A, RPL24, RPL27, RPL27A, RPL28, RPL29, RPL3, RPL31, RPL32, RPL34, RPL35, RPL36, RPL37A, RPL4, RPL5, RPL6, RPL7A, RPL7L1, RPL8, RPL9, RPLP1, RPLP2, RPN1, RPN2, RPP30, RPRD1B, RPS10, RPS11, RPS12, RPS13, RPS14, RPS15A, RPS16, RPS2, RPS23, RPS24, RPS25, RPS29, RPS3, RPS3A, RPS4X, RPS5, RPS6, RPS6KA1, RPS6KA3, RPS7, RPS8, RPS9, RPSA, RRBP1, RRM1, RRM2, RRP1, RRP12, RRP15, RRP1B, RRP7A, RRP9, RSBN1, RSBN1L, RSL1D1, RSL24D1, RSU1, RTCA, RTCB, RTF2, RTKN, RTN4, RTRAF, RTTN, RUVBL1, RUVBL2, S100A10, S100A14, S100A16, S100A8, S100A9, SACK1B, SACK1H, SACM1L, SAE1, SAFB, SAFB2, SAMD9, SAMHD1, SAMM50, SAP18, SAP30BP, SARNP, SART1, SART3, SBDS, SBSN, SCAMP2, SCAMP3, SCFD1, SCO1, SCPEP1, SCRN1, SCYL2, SDC1, SDHA, SDHB, SDR9C7, SEC13, SEC16A, SEC22B, SEC23B, SEC24A, SEC24C, SEC31A, SEC61A1, SEC62, SEC63, SEH1L, SENP3, SERBP1, SERPINA12, SERPINB1, SERPINB12, SERPINB2, SERPINB5, SERPINB6, SERPINB7, SERPINB8, SERPINH1, SF1, SF3A1, SF3A2, SF3A3, SF3B1, SF3B2, SF3B3, SF3B4, SFN, SFPQ, SFSWAP, SFXN1, SFXN3, SGK3, SGTA, SH3BGRL2, SH3BP1, SH3BP4, SH3GLB2, SH3KBP1, SHCBP1, SHMT1, SHMT2, SHPK, SHROOM3, SHTN1, SIN3A, SKIC2, SKIC3, SKP1, SLC16A1, SLC16A3, SLC1A5, SLC25A1, SLC25A10, SLC25A11, SLC25A12, SLC25A13, SLC25A15, SLC25A24, SLC25A3, SLC25A5, SLC2A1, SLC35B2, SLC35E1, SLC38A2, SLC38A5, SLC3A2, SLC41A2, SLC44A2, SLC7A1, SLC7A5, SLIT2, SLK, SLTM, SLU7, SMAP1, SMARCA4, SMARCA5, SMARCB1, SMARCC1, SMARCC2, SMARCD1, SMARCE1, SMC1A, SMC2, SMC3, SMC4, SMCHD1, SMNDC1, SMPD4, SMS, SMU1, SMURF1, SNAP29, SND1, SNRNP200, SNRNP40, SNRNP70, SNRPA, SNRPA1, SNRPB2, SNTB2, SNU13, SNW1, SNX1, SNX2, SNX4, SNX5, SNX6, SNX8, SOAT1, SOD1, SOD2, SON, SORD, SPAG9, SPATS2L, SPCS2, SPCS3, SPINK5, SPN, SPOUT1, SPR, SPTAN1, SPTBN1, SPTLC1, SPTY2D1, SQOR, SQSTM1, SRI, SRM, SRP54, SRP68, SRP72, SRPK1, SRPK2, SRPRA, SRPRB, SRRM1, SRRM2, SRRT, SRSF1, SRSF10, SRSF3, SRSF5, SRSF7, SRSF9, SSB, SSR1, SSR4, SSRP1, STAG2, STAT1, STAT3, STAU1, STEEP1, STIP1, STK26, STK3, STK38L, STK39, STK4, STOML2, STPG2, STRAP, STT3A, STT3B, STUB1, STX4, STX7, STXBP2, STXBP3, SUB1, SUCLA2, SUCLG1, SUCLG2, SUGT1, SUN1, SUPT16H, SUPT6H, SURF4, SURF6, SVIL, SYNCRIP, SYNE1, SYPL1, TACSTD2, TAF10, TAF15, TAF1L, TAF2, TAF3, TAF4, TAF5, TAF6, TAGLN2, TALDO1, TAOK1, TAOK3, TAP2, TARBP1, TARDBP, TARS1, TBC1D15, TBC1D2, TBC1D32, TBC1D9B, TBCB, TBCD, TBK1, TBL2, TBL3, TCERG1, TCOF1, TCP1, TDP2, TECR, TELO2, TENT4B, TEX10, TF, TFB1M, TFB2M, TFG, TFIP11, TFRC, TGM1, TGM2, TGM3, TGOLN2, THADA, THEM6, THOC2, THRAP3, THUMPD1, THUMPD3, TIGAR, TIMM44, TIMM50, TIPRL, TJP1, TJP2, TKFC, TKT, TLCD1, TLN1, TM7SF2, TM9SF2, TM9SF3, TM9SF4, TMA16, TMED10, TMED4, TMED5, TMED7, TMED9, TMEM109, TMEM33, TMEM41B, TMEM43, TMEM87A, TMOD2, TMPO, TMX1, TMX3, TNFAIP1, TNFAIP2, TNPO1, TNPO3, TNS3, TOE1, TOMM22, TOMM34, TOMM40, TOMM70, TOP1MT, TOP2A, TOP2B, TOR1A, TOR1AIP1, TOR1AIP2, TP53, TP53RK, TP63, TPBG, TPD52, TPD52L1, TPD52L2, TPI1, TPM1, TPM2, TPM3, TPP2, TPR, TPT1, TPX2, TRA2A, TRA2B, TRADD, TRAM1, TRAP1, TRIM21, TRIM25, TRIM26, TRIM27, TRIM28, TRIM29, TRIM38, TRIM56, TRIP10, TRIP12, TRIP13, TRIP6, TRMT10C, TRMT5, TRMT61A, TRNT1, TSEN34, TSFM, TSLIG3A, TSN, TSR1, TTC1, TTC9C, TTF1, TTF2, TTI1, TTLL12, TUBA1B, TUBA1C, TUBA4A, TUBAL3, TUBB, TUBB3, TUBB4A, TUBB4B, TUBB6, TUBB8, TUBGCP2, TUBGCP3, TUFM, TWF1, TWF2, TXLNA, TXN, TXNDC5, TXNDC9, TXNL1, TXNRD1, TYMS, U2AF1, U2AF1L4, U2AF2, U2SURP, UACA, UAP1, UBA1, UBA2, UBA3, UBA6, UBAP2L, UBE2K, UBE3A, UBE3C, UBE4A, UBLCP1, UBQLN1, UBQLN2, UBR4, UBTF, UBXN7, UCHL3, UCK2, UFL1, UGDH, UGGT1, UGP2, UHRF1, UMPS, UNC45A, UPF1, UPF2, UPP1, UPP2, UQCC1, UQCRC1, UQCRC2, URB1, URB2, URGCP, USO1, USP10, USP14, USP15, USP16, USP24, USP39, USP42, USP5, USP7, USP9X, UTP11, UTP15, UTP18, UTP20, UTP4, UTP6, UTRN, UTS2, VAC14, VAPA, VAPB, VARS1, VASP, VAT1, VAV2, VBP1, VCL, VCP, VDAC1, VDAC2, VDAC3, VKORC1L1, VPS13C, VPS26A, VPS26B, VPS29, VPS33B, VPS35, VPS35L, VPS45, VPS4A, VPS4B, VPS51, VPS52, VPS53, VRK1, VTA1, WARS1, WASF2, WASHC4, WASHC5, WBP11, WDR1, WDR11, WDR18, WDR3, WDR33, WDR36, WDR43, WDR46, WDR48, WDR5, WDR6, WDR75, WDR82, WDR83, WIPF1, WWC1, XAB2, XIRP2, XPO1, XPO5, XPO6, XPO7, XPOT, XRCC5, XRCC6, XRN2, YARS1, YARS2, YBX1, YBX3, YIF1A, YIF1B, YKT6, YTHDC1, YTHDC2, YTHDF2, YWHAB, YWHAE, YWHAG, YWHAH, YWHAQ, YWHAZ, ZBTB11, ZC3H15, ZC3H18, ZC3HAV1, ZC3HAV1L, ZCCHC7, ZCCHC8, ZMPSTE24, ZMYND11, ZNF207, ZNF224, ZNF326, ZNF512, ZNF598, ZNF622, ZNF770, ZPR1, ZW10, ZWILCH, ZYX
Column: 13046_2022_2471_MOESM15_ESM.xlsx-Sheet1-Gene_names
Caption: of 2392 proteins were identified according to the iBAQ values (Fig. 4A and Table S**7**)  Additional file 15: Table S7. The total proteins identified from the LC–MS/MS

Paper: PMC9413943
